Source: Rummagene, which extracts columns of genes from supplementary tables. Genes are given as human symbols even where the study used another organism, and not in the table's order.

Genes (5): BRCA1 ATM CHEK2 BRCA2 PALB2
Column: 10549_2023_Article_6946.nxml--Gene; 10549_2023_6946_MOESM1_ESM.docx-0-Gene
Caption: PVs were identified in 6.0% (N = **3**)  PV distributionAny PVATMCHEK2PALB2BRCA1BRCA2Other

Paper: PMC10175307
